Paper: PMC3415212
Gene lists read by software from the paper's tables and supplementary files (Rummagene). Names were converted to human gene symbols, whatever the organism studied; row order is not kept.

Column: ISRN.PHARMACEUTICS2012-230621.nxml--Formulation
Caption: microspheres, release data was analyzed according to different kinetic equations described in text in **Table 3**  In vitro drug release kineticsFormulation codeF9F10F11F12
Genes (10): ATP5PF F10 F11 F12 F2 F3 F5 F7 F8 F9
